Paper: PMC7344817
Gene lists read by software from the paper's tables and supplementary files (Rummagene). Names were converted to human gene symbols, whatever the organism studied; row order is not kept.

Column: materials-13-02824.nxml--No
Caption: human exposure to ionizing radiation from natural radioactive isotopes i.e., thorium, radium and potassium. **Table 3**  Absorbed gamma dose rate, annual effective dose rate, radium equivalent activity, external and internal hazard indices, gamma index and alpha index. Values and calculated uncertainties are presentedG1G2G3G4G5G6G7G8G9G10UNSCEAR 2000UNSCEAR 1982European Commission
Genes (6): MSH5, CLIC1, GPANK1, C6orf47, PRB3, BAG6
